Paper: PMC7694014
Gene lists read by software from the paper's tables and supplementary files (Rummagene). Names were converted to human gene symbols, whatever the organism studied; row order is not kept.

Column: biomedicines-08-00450.nxml--Semaphorins
Caption: signaling pathway, 29 genes are predicted to be targeted and regulated by identified miRNAs (**Table 4**)  List of genes in the axon guidance pathway targeted by five candidate miRNAsCXCL12LIMK1LIMK2NFATC3CAMK2BROCK2NRASABLIM1PARD6BCFL2PLCG1NEO1SSH2RGMAPIK3CA
Genes (8): PLXNA2, PLXNC1, SEMA3D, SEMA3G, SEMA4B, SEMA4C, SEMA5A, SEMA6D

Column: biomedicines-08-00450.nxml--Other_Genes
Genes (15): ABLIM1, CAMK2B, CFL2, CXCL12, LIMK1, LIMK2, NEO1, NFATC3, NRAS, PARD6B, PIK3CA, PLCG1, RGMA, ROCK2, SSH2
